Paper: PMC8201613
Gene lists read by software from the paper's tables and supplementary files (Rummagene). Names were converted to human gene symbols, whatever the organism studied; row order is not kept.

Column: Table_4.XLSX-first_stage_refinement-Unnamed_7
Caption: μM biotin. Immunoreactivity of TurboID constructs was assessed with either anti-Bak, anti-Mcl-1, or anti-V5 (2nd-**4**)  Click here for additional data file
Genes (132): CCT2, CCT4, ACAP3, H1-10, SERPINH1, RAB44, HNRNPM, VDAC1, ATP5F1A, CHCHD3, DES, PDIA4, TUFM, BASP1, UBA52, FLNC, LRRC59, IMPDH2, NUDC, CLTC, HNRNPK, TIMM44, ANXA1, CISD1, RPL5, EEF1A2, GSPT1, SEC22B, RPS24, PLIN4, GCC2, RPL21, ANP32B, PDIA3, FKBP4, LMNA, SHMT2, MTHFD1, RPS27L, EIF2B5, HSPE1, CCT8, BCAP31, RAB7A, PPP1R15B, MAVS, TAGLN2, AGFG1, NOC3L, RPL36, EFTUD2, KPNB1, ACOT1, LRPPRC, STIM1, NOL7, P4HB, FLNA, TFRC, PGK1, PHB2, CAPZA2, CT45A6, SLC7A5, TKT, EZR, VAPA, GPATCH4, ATP1A3, PGAM1, RRP12, PKM, AKAP1, EIF4G1, RAB10, RPL7, DDX5, SRSF8, DDOST, ATP5F1B, G3BP1, EEF1B2, RPL31, YWHAZ, AHCYL1, EPRS1, RPLP0, HSPA1B, SNRPN, VDAC2, EIF4A2, MYBBP1A, HSP90AA1, EVPL, CTTN, IFI16, TMPO, SLC3A2, RCC2, HNRNPA2B1, RPN1, CPS1, TMEM109, EIF2S1, DDX3X, RPL14, EBNA1BP2, CKAP4, HNRNPAB, PDIA6, FASN, OAT, CCT5, INF2, MCL1, CYC1, PCBP1, SSBP1, PAICS, HELLS, PARP1, PHGDH, RPL11, ABCD3, HSPB1, GAPDH, EIF4B, CALR, SYAP1, MAP4, TRAP1, XAB2

Column: Table_4.XLSX-protein_frequency-Unnamed_7
Caption: μM biotin. Immunoreactivity of TurboID constructs was assessed with either anti-Bak, anti-Mcl-1, or anti-V5 (2nd-**4**)  Click here for additional data file
Genes (131): ATP1A3, GPATCH4, LMNA, RPS27L, HSPA1B, RPN1, VDAC1, RPL11, ACOT1, RPL21, HNRNPA2B1, STIM1, PGAM1, FKBP4, NUDC, CALR, BCAP31, GCC2, VDAC2, RAB44, PHGDH, SLC3A2, PKM, TUFM, VAPA, CCT4, RCC2, PDIA6, ABCD3, CCT8, RPL7, P4HB, CLTC, INF2, IFI16, HSP90AA1, EIF4G1, CT45A6, SYAP1, HNRNPK, TIMM44, DDX3X, PCBP1, RPL14, ATP5F1B, AGFG1, TFRC, NOC3L, LRPPRC, FLNC, XAB2, MYBBP1A, OAT, SLC7A5, LRRC59, PDIA4, SHMT2, EPRS1, PLIN4, EIF2B5, EBNA1BP2, EZR, CAPZA2, DDX5, IMPDH2, ACAP3, RPL31, CPS1, GAPDH, RPL36, RAB10, MCL1, SEC22B, EVPL, PAICS, HELLS, PPP1R15B, TMPO, EIF2S1, NOL7, SSBP1, TMEM109, RPLP0, HNRNPAB, EFTUD2, H1-10, MTHFD1, RRP12, G3BP1, GSPT1, TRAP1, AKAP1, CCT2, DES, KPNB1, CCT5, EIF4A2, CTTN, FLNA, EIF4B, SRSF8, TAGLN2, YWHAZ, EEF1A2, HSPB1, CISD1, ANXA1, RAB7A, UBA52, CYC1, ATP5F1A, HSPE1, RPL5, PARP1, DDOST, TKT, MAP4, AHCYL1, EEF1B2, MAVS, CKAP4, HNRNPM, BASP1, ANP32B, FASN, SERPINH1, PHB2, CHCHD3, SNRPN, RPS24, PGK1

Column: Table_1.XLSX-strongly_labeled_protein_list-Unnamed_2
Caption: proteins were assigned to 1–3 compartments, percentages add to >100%. For further information, see **Supplementary Tables 1**  Click here for additional data file
Genes (72): IGF2R, VEZT, LSG1, UBXN4, ITPR2, TXN, LBR, NUP98, FLNA, ASCC3, INF2, UPF1, STX5, ARMCX3, EXD2, TOMM20, ABCD3, AHNAK, EIF4B, RABL3, BOK, ITPR1, LEMD3, SPART, PAK2, GOLGA2, MCL1, IGBP1, VAPB, SRP54, SLK, CDKAL1, MYOF, EIF3CL, ITPR3, ACSL3, SEC22B, ITGB1, PPP1R15B, ZC3HAV1, CCT8, AUP1, VAPA, KTN1, AGFG1, TRIP11, MCAM, ANKLE2, STIM1, RPAP3, FASN, ANKRD17, AKAP1, GPATCH4, CLINT1, DHCR7, PTPN1, NUP153, MTRR, MFF, MTFR1, MAVS, MTDH, IFI16, SRPRA, SYAP1, SEC24A, CTTN, MRE11, ESYT1, SCYL1, NDC1
